Paper: PMC3055795
Gene lists read by software from the paper's tables and supplementary files (Rummagene). Names were converted to human gene symbols, whatever the organism studied; row order is not kept.

Column: v1.xml-Table_1-Unnamed_0
Genes (5): DISC1 FGF17 FGF2 GPC1 TNIK
